Paper: PMC7839483
Source: Rummagene, which extracts columns of genes from supplementary tables. Genes are given as human symbols even where the study used another organism, and not in the table's order.

Column: CPT-109-222.nxml--Markers
Caption: Sequencing data analysis was performed using RNA Amplicon App 2.0.**1**  Criteria for selecting liver markers and targets measured in plasma exosomesTargetCYP3A4CYP2D6CYP2C9CYP2A6CYP2C19CYP2E1UGT1A1UGT1A9UGT2B4UGT2B7P‐gpBCRPOATP1B1
Genes (15): SPP2, CFHR2, HPX, C9, SERPINC1, FGB, AHSG, TF, CYP3A5, MBL2, APOA2, A1BG, F9, F2, CYP1A2

Column: CPT-109-222.nxml--Unnamed_4
Genes (12): UGT2B7, CYP3A4, UGT1A1, CYP2A6, SLCO1B1, CYP2C9, CYP2C19, UGT2B4, UGT1A9, CYP2E1, ABCG2, CYP2D6
